Paper: PMC5824623
Source: Rummagene, which extracts columns of genes from supplementary tables. Genes are given as human symbols even where the study used another organism, and not in the table's order.

Column: v1.xml-Table_2-Nearest_geneb; v1.xml-Table_3-Unnamed_4
Genes (5): FGGY LNX1 LRP1 PHACTR1 ZNF804A
